Paper: PMC10069868 (part 1 of 6)
Gene lists read by software from the paper's tables and supplementary files (Rummagene). Names were converted to human gene symbols, whatever the organism studied; row order is not kept.

Column: elife-79925-supp3.xlsx-supplementary_file_3f-Targeted_motif_testing_growth_plate_chondrocyte_DA_peaks; elife-79925-supp3.xlsx-supplementary_file_3f-Targeted_motif_testing_articular_chondrocyte_DA_peaks
Caption: regions more accessible in growth plate chondrocytes and 11,571 more accessible in articular chondrocytes (**Supplementary file 3a-b**)  Sequencing information for ATAC-seq runs.(a) Quality summary statistics for ATAC-seq samples. (b) Sets of differentially-accessible peaks, separated by their lineage bias. hg19 coordinates shown. (c) GREAT results for differentially-accessible peak sets. Description of column names and tests are available from the GREAT website. (d) HOMER de-novo motif analysis results for DA peaks in growth plate chondrocytes. (e) HOMER de-novo motif analysis results for DA peaks in articular chondrocytes. (f) Results of motif testing of all differentially-expressed transcription factors with the indicated DA peaksets
Genes (199): ATF6 ATF7 BACH2 BARX1 BARX2 BATF3 BCL6 BHLHE40 CEBPB CENPB CLOCK CREB1 CREB3L1 CREB3L4 DBP DLX5 DLX6 E2F1 E2F3 E2F7 EBF1 EBF2 EGR1 EGR2 EGR3 ELF1 ELF2 ELK1 ELK3 EMX2 EN1 EN2 ERF ERG ESRRA ETV1 ETV3 ETV5 ETV6 FLI1 FOXA2 FOXA3 FOXC2 FOXF2 FOXM1 FOXO4 FOXO6 FOXP1 FOXP2 GATA2 GATA6 GFI1 GLI2 GLI3 GLIS1 GLIS2 GRHL1 HAND2 HES1 HES6 HEY1 HEY2 HIC1 HIF1A HINFP HLF HLTF HOXA10 HOXB13 HOXB5 HOXB6 HOXB8 HSF4 IRF1 IRF3 IRF6 ISL2 KLF10 KLF17 KLF2 KLF4 KLF5 LBX2 LEF1 LMX1B MAFA MAFF MAFK MEF2A MEF2C MEF2D MEOX2 MNT MSANTD3 MSC MSX1 MSX2 MXI1 MYBL1 MYBL2 MYC MZF1 NFAT5 NFATC1 NFATC2 NFATC4 NFE2L1 NFE2L2 NFIB NFKB1 NFKB2 NFYB NKX3-1 NR1D1 NR1I2 NR2F2 NR3C1 ONECUT2 OSR1 OSR2 PBX1 PBX2 PITX3 PKNOX2 POU2F2 POU2F3 POU3F1 POU3F3 POU6F1 PPARD PPARG PRDM4 PROX1 PRRX1 RELA RELB RFX1 RFX2 RFX3 RREB1 RUNX1 RUNX2 RUNX3 SIX1 SIX2 SNAI1 SOX12 SOX15 SOX18 SOX8 SOX9 SREBF2 STAT1 TBX18 TBX19 TBX2 TBX20 TBX3 TBX6 TCF3 TCF4 TCF7L1 TEAD1 TEAD2 TEAD3 TEAD4 TF TFAP2E TFE3 TFEB TGIF1 THAP11 TWIST1 VAX2 VEZF1 XBP1 YY1 ZBED1 ZBTB14 ZBTB18 ZBTB7A ZBTB7B ZBTB7C ZEB1 ZEB2 ZFP42 ZIC4 ZIC5 ZNF136 ZNF24 ZNF274 ZNF382 ZNF384 ZNF449 ZNF460 ZNF528 ZNF682 ZNF711 ZSCAN29

Column: elife-79925.nxml--Putative_Target
Caption: Ten putative RUNX2 targets (**Table 3**)  Summary of candidate RUNX2 targetsACANATOH8C16orf72COL10A1RCL1WNT10BGPR153MAP4K3RXRASCUBE1
Genes (10): ACAN ATOH8 COL10A1 GPR153 HAPSTR1 MAP4K3 RCL1 RXRA SCUBE1 WNT10B

Column: elife-79925-supp1.xlsx-supplementary_file_1d-Top_200_differentially-expressed_genes_in_in-vitro_comparison
Caption: femur articular and growth plate chondrocytes isolated from embryonic day (E)67 fetal donor tissue (**Supplementary file 1a-b**)  Sequencing information for RNA-seq runs.(a) Quality summary statistics for RNA-seq samples. (b) DEG data for hESC-derived (in vitro) and fetal (primary) chondrocyte samples. Columns C-H: DESeq2 statistics for hESC-derived samples. Log2FC is calculated as BMP-vs-TGF. Columns I-N: DESeq2 statistics for primary fetal samples. Log2FC is calculated as Growth plate vs. epiphyseal (GP-vs-EP). Columns O-AG: Normalized transcript counts for the indicated gene in the indicated sample. (c) DEG gene-set enrichments. The (up to) top 30 significantly-enriched gene sets obtained using sets of genes up-regulated in the given tissue. (d) Testing shared direction of differential expression between primary and in vitro hESC-derived samples. (e) Differential expression information for differentially expressed in at least one of four cell types. Column ‘A’ denotes the classification of different TFs. (f) Differential expression analysis run only on ‘Batch 2’ samples, for which paired ATAC-seq libraries were generated. (g) Sets of that were DEG in the Batch 2 analysis
Genes (351): A2M ABCA8 ABCB1 ABCG2 ABI3BP ACE2 ACSL1 ADAMTS16 ADAMTSL1 ADARB2 ADGRG1 ADGRG2 ADRA1B AMTN AMY1B ANGPT4 ANGPTL6 ANKRD34B ANXA1 APLNR APOL3 AQP1 ASB10 ASPA ASPN ASTN1 ATF6B ATP6V1B1 ATP8B4 ATRNL1 B3GALT5 BMP3 BMP8B BPIFB2 BRINP1 BST2 BTC C1QA C1QL4 C1QTNF2 C5AR2 C5orf58 CA10 CA12 CA2 CA9 CABCOCO1 CACNB4 CADPS CALCA CAMK1G CASP1 CATSPERB CBLN2 CCDC33 CCDC85A CCKAR CCR9 CD180 CD34 CD44 CD52 CD79B CD93 CDCP1 CDH5 CDHR2 CDK15 CFAP299 CFAP65 CGN CHGB CHI3L1 CHRDL1 CHST5 CILP CIMAP1D CLDN10 CLEC3A CLIC3 CLSTN2 CNTN5 CNTNAP1 COL1A2 COL21A1 COL26A1 COL5A2 COL6A6 CP CPNE5 CPNE6 CPT1C CPXM2 CRACR2A CREB5 CRYBA2 CXCL14 CXCR3 CYB5R2 CYP17A1 CYP26A1 CYP4F12 DACH1 DAPK1 DBNDD1 DCX DEFB1 DIPK1C DLX5 DLX6 DMRT3 DOC2B DPF3 DPT DRD1 DRGX ECM1 ECSCR EGFL6 ENPP4 ENPP5 EPHA5 ERBB4 ERC2 EVI2A EVI2B EYA4 F13A1 F2R F2RL2 FABP4 FAIM2 FAM131C FGF5 FMNL2 FRG2 FRZB FTCDNL1 GAB2 GABRA3 GABRA4 GABRB2 GAS2L2 GBX2 GFAP GFOD1 GLIPR2 GLP1R GNAO1 GPR17 GREM1 GRIK1 GRIN2A H2AC25 HEPH HOXC11 HOXD10 HS3ST1 HTR2A IBSP ICOS IFI44 IFITM5 IGFBP5 IHH IL13RA2 IL17B IL1RAPL2 IL33 ILDR1 INHBA INSYN2B IQGAP2 IRX4 ITGA8 IVL JPH1 KCND2 KCNH5 KCNJ15 KCNJ8 KCNQ2 KDR KIAA1755 KIF5C KLHL1 KLHL14 KLHL32 LAMA1 LAMA3 LCP2 LGMN LGR6 LMTK3 LRFN5 LRP5 LRRN2 LRRTM3 LUZP2 LY6G5B MASP1 MDGA2 MEOX1 MEOX2 MMP1 MMP12 MMP13 MPIG6B MSMP MT1A MT1F MT1M MYBPC2 MYCT1 MYZAP NAA60 NAXE NCAM1 NDP NECTIN4 NFIB NGFR NOG NOS1 NOTUM NOX4 NPFFR2 NPR1 NRCAM NRXN1 NSUN5 NT5E NTRK2 OAS2 OGN OLFML1 OLFML2B OSR1 OSR2 OSTN OTOGL OXCT2 PALMD PANX3 PCDHB2 PCSK2 PCSK6 PDE11A PECAM1 PGAM2 PHOSPHO1 PIANP PIK3CD PKHD1L1 PLEKHA6 PLGLB2 PLP1 PLVAP PNLIPRP3 PNPLA3 PODN PPP1R17 PPP1R1B PRG4 PROM1 PTCHD1 PTH1R PTHLH PTPRT PURG RAMP3 RASGRF2 RASL12 REEP1 REM1 RGR RGS13 RGS6 RING1 RTN4RL1 RUNX1T1 RUNX2 RUNX3 RYR2 S100A4 SBSPON SCARA5 SCIN SELE SEMA3A SERINC5 SERPINA1 SFRP2 SGIP1 SHISA3 SIM2 SLC13A5 SLC15A1 SLC27A2 SLC4A10 SLC4A4 SLC6A2 SLC8A3 SLITRK6 SMIM5 SNTG2 SP7 SPHKAP SPOCK3 SPTSSB SSC5D ST6GAL1 ST8SIA5 STC2 SULT1B1 SV2C SYNPO2 TBX5 TENM1 TMCC3 TMEM158 TMEM35A TNFRSF8 TNIP3 TNNC1 TNXB TPO TPPP3 TRIM29 TRIM49D1 TRIM67 TRIM71 TRPC3 TTYH1 TUBB UBE2QL1 UCMA UGT2B7 UMODL1 VAT1L VAV3 VAX2 VSTM2L WNT2 WNT5A WNT8B XPNPEP2 ZEB2 ZFHX3 ZNF365 ZPLD1

Column: elife-79925-supp1.xlsx-supplementary_file_1d-Top_200_differentially-expressed_genes_in_primary_comparison
Genes (340): A1CF A2M ABCB11 ACTC1 ADAMTSL2 ADCY4 ADCYAP1 ADGRD1 ADORA1 ADRB1 AEBP1 AIF1 ALDH1A1 ALPL AMTN ANGPT4 ANGPTL6 ANK1 ANKRD34B AP1M2 APOB AQP1 AQP9 ARG1 ATOH8 ATP6V0A4 ATP8B4 B3GALT1 BAALC BCL2A1 BGN BMP5 BPIFB4 C10orf105 C10orf90 C1QL4 C5AR2 CA2 CAPN14 CBFA2T3 CCBE1 CCDC190 CCDC85A CCKAR CD70 CD79B CELSR1 CFAP65 CFAP95 CFC1 CHAD CHI3L1 CHI3L2 CHRNA9 CHST1 CHST8 CHST9 CILP CILP2 CLDN14 CMKLR1 CNTNAP2 COL10A1 COL15A1 COL22A1 COLEC12 COMP CRLF1 CRTAC1 CRYBA2 CSMD1 CXCL13 CXCL14 CYP26A1 CYRIA DACH1 DEPTOR DIPK1C DLK1 DLX3 DLX4 DLX5 DNAH9 DNM3 DOC2B DPT DUSP6 ECRG4 ECSCR EFNB3 ETV4 FAIM2 FAM163B FAM177B FAP FAT2 FBLN5 FDCSP FGD3 FGD4 FGF1 FGF16 FGF18 FGF9 FIBCD1 FLT1 FLT3 FMO5 FN1 FOLR1 FOXA2 FOXQ1 FST FXYD2 FXYD3 FXYD6-FXYD2 G0S2 GABBR2 GALNT16 GASK1A GBA3 GBGT1 GBX2 GCG GCK GH1 GJD2 GPR171 GPR34 GPR68 GPRIN3 GRB14 GRPR GSDMC GSTA1 GSTA2 HAO1 HCAR2 HDC HHEX HLX HMGCS2 HMX1 HOMER2 HOXB6 HRC HSPB3 HTR7 IBSP IFNE IHH IL11 IL17B INSC INSYN2A IRF6 ITGA8 ITGB4 ITPRID1 IVL KANK4 KCNA2 KCNN3 KERA KIT KLHDC7A KLHL1 KRABD1 KRT6A KRT86 KRTAP1-1 KRTAP2-3 LAG3 LAMB3 LAMC2 LAMC3 LBP LGI4 LHX9 LMO3 LPAR3 LPAR5 LRATD1 LRRC38 LTBP1 LTBP2 LYPD1 MAFA MAL MAP7 MBL2 MBP MC3R MCUB MEOX1 MEPE MFAP2 MFAP5 MGST1 MMP1 MMP13 MMP2 MMP23B MMP3 MSC MSMP MYBPH MYL2 MYOCD MYOM3 NCF2 NDP NFATC2 NGF NHLH2 NIPAL4 NKX2-2 NOX4 NPR3 NRAP NRCAM NRXN3 NXF3 NXPH4 OLFM2 OR51B5 OXGR1 P2RY1 P2RY13 P4HA3 PANX3 PAX1 PCP4L1 PCSK1N PCSK6 PENK PGC PHOSPHO1 PKIA PKN3 PKP1 PLA2G2A PLP2 PLXDC1 PLXNA4 PMEPA1 PODNL1 POSTN POU2F2 PPP1R14C PRB1 PRB2 PRB4 PRG4 PRKG2 PROK2 PROKR2 PTGIR PTGS1 PTGS2 PTH1R PTHLH R3HDML RAB38 RAPGEF3 RASL10A RCAN2 RCL1 RERGL RFLNB RFPL4B RGS7BP RPTN RTN1 S100P SAMHD1 SCARA5 SCN9A SCNN1B SCNN1G SCUBE1 SELENOP SEMA3C SEPTIN3 SERPINE1 SERTAD4 SESN1 SLC13A5 SLC16A10 SLC24A2 SLC25A18 SLC25A48 SLC27A2 SLC29A1 SLC2A7 SLC38A4 SLC6A13 SLC7A10 SLC8A3 SNTB1 SOCS2 SOST SOX11 SP7 SPINK5 SPSB4 SPTSSB ST6GAL2 STAC2 SULF2 SUSD4 TBX22 TCHH TESC TGM3 THY1 TMEM190 TMEM255B TNFRSF25 TNMD TNP1 TOX2 TRDN TRIM36 TRIM49D1 TRIM71 TRPA1 TRPC3 TRPC5OS TSPAN18 TSPAN2 UCMA USH1C USP43 VSTM2L WDR86 WNT16 XAGE5 ZFYVE28 ZNF365

Column: elife-79925-supp1.xlsx-supplementary_file_1e-symbol
Genes (277): ATF6 BARHL1 BARX1 BARX2 BATF3 BCL6B BHLHE40 BHLHE41 CEBPB CENPB CREB3L1 CREB3L4 CREB5 CREM CUX2 DBP DLX2 DLX5 DLX6 DMRT3 DRGX E2F1 E2F2 E2F3 EBF1 EBF2 EBF3 EGR1 EGR2 EGR3 EGR4 ELF1 ELF4 ELF5 ELK3 EN1 EN2 ERF ERG ESR2 ESRRA ESRRB ETS2 ETV1 ETV4 ETV5 ETV6 FEV FLI1 FOXA1 FOXA2 FOXA3 FOXC1 FOXC2 FOXD1 FOXF2 FOXG1 FOXK2 FOXM1 FOXO4 FOXO6 FOXP1 FOXP2 GATA2 GATA3 GATA4 GATA6 GBX2 GFI1 GLI2 GLI3 GLIS1 GLIS2 GRHL1 HAND2 HES1 HES6 HES7 HESX1 HEY1 HEY2 HIC1 HLF HOXA10 HOXA13 HOXA7 HOXB13 HOXB2 HOXB3 HOXB5 HOXB6 HOXB7 HOXB8 HOXC10 HOXC11 HOXC13 HOXC8 HOXC9 HOXD10 HOXD11 HSF4 IRF1 IRF5 IRF6 IRF7 IRF9 ISL2 KLF10 KLF14 KLF15 KLF16 KLF17 KLF2 KLF4 KLF5 KLF6 KLF9 LBX2 LEF1 LHX6 LHX9 LMX1A LMX1B MAFA MAFK MAX MEF2A MEF2C MEF2D MEOX1 MEOX2 MITF MNT MSANTD3 MSC MSX1 MSX2 MXI1 MYBL1 MYBL2 MYC MYCN MZF1 NFAT5 NFATC1 NFATC2 NFATC4 NFE2L1 NFIA NFIB NFIL3 NFKB1 NFKB2 NFYB NHLH1 NHLH2 NKX2-2 NKX3-1 NKX3-2 NR1D1 NR1I2 NR2F2 NR3C1 NR3C2 NR5A1 OLIG2 OSR1 OSR2 PAX1 PAX6 PAX9 PBX1 PBX2 PGR PITX1 PITX2 PITX3 PKNOX2 PLAG1 PLAGL2 POU2F1 POU2F2 POU2F3 POU3F1 POU3F2 POU3F3 POU6F1 POU6F2 PPARD PPARG PRDM1 PRDM4 PROX1 PRRX1 PRRX2 RBPJ RELA RELB RFX1 RFX2 RFX4 RORB RORC RUNX1 RUNX2 RUNX3 SIX1 SIX2 SNAI1 SOX10 SOX12 SOX15 SOX18 SOX2 SOX8 SP4 SREBF2 STAT1 STAT3 STAT4 TBX15 TBX18 TBX19 TBX2 TBX20 TBX3 TBX4 TBX5 TBX6 TCF3 TCF4 TCF7L1 TCFL5 TEAD2 TEAD3 TEAD4 TFAP2A TFAP2C TFAP2E TFDP1 TFE3 TFEB TGIF1 THAP11 VAX2 VEZF1 WT1 XBP1 ZBTB14 ZBTB18 ZBTB33 ZBTB7A ZBTB7B ZBTB7C ZEB1 ZEB2 ZFP3 ZFP42 ZKSCAN1 ZNF136 ZNF165 ZNF274 ZNF354C ZNF382 ZNF384 ZNF410 ZNF415 ZNF416 ZNF460 ZNF467 ZNF528 ZNF675 ZNF682 ZNF692 ZNF711 ZNF75D ZNF768

Column: elife-79925-supp1.xlsx-supplementary_file_1g-GENE
Genes (207): ATF6 ATF7 BACH2 BARX1 BARX2 BATF3 BCL6 BHLHE40 CEBPB CENPB CLOCK CREB1 CREB3L1 CREB3L4 CREB5 DBP DLX2 DLX5 DLX6 E2F1 E2F3 E2F7 EBF1 EBF2 EGR1 EGR2 EGR3 ELF1 ELF2 ELK1 ELK3 EMX2 EN1 EN2 ERF ERG ESRRA ETV1 ETV3 ETV5 ETV6 FLI1 FOSL2 FOXA2 FOXA3 FOXC2 FOXF2 FOXM1 FOXO4 FOXO6 FOXP1 FOXP2 GATA2 GATA6 GFI1 GLI2 GLI3 GLIS1 GLIS2 GRHL1 HAND2 HES1 HES6 HEY1 HEY2 HIC1 HIF1A HINFP HLF HLTF HOXA10 HOXB13 HOXB5 HOXB6 HOXB8 HSF4 IRF1 IRF3 IRF6 ISL2 KLF10 KLF17 KLF2 KLF4 KLF5 LBX2 LEF1 LMX1B MAFA MAFF MAFK MEF2A MEF2C MEF2D MEOX2 MNT MSANTD3 MSC MSX1 MSX2 MXI1 MYBL1 MYBL2 MYC MZF1 NFAT5 NFATC1 NFATC2 NFATC4 NFE2L1 NFE2L2 NFIB NFKB1 NFKB2 NFYB NR1D1 NR1I2 NR2F2 NR3C1 ONECUT2 OSR1 OSR2 PBX1 PBX2 PITX3 PKNOX2 POU2F2 POU2F3 POU3F1 POU3F3 POU6F1 PPARD PPARG PRDM4 PROX1 PRRX1 RELA RELB RFX1 RFX2 RFX3 RREB1 RUNX1 RUNX2 RUNX3 SIX1 SIX2 SNAI1 SOX12 SOX15 SOX18 SOX8 SOX9 SREBF2 STAT1 STAT6 TBX18 TBX19 TBX2 TBX20 TBX3 TBX6 TCF3 TCF4 TCF7L1 TEAD1 TEAD2 TEAD3 TEAD4 TFAP2E TFAP4 TFE3 TFEB TGIF1 THAP11 TWIST1 VAX2 VEZF1 XBP1 YY1 ZBED1 ZBTB14 ZBTB18 ZBTB7A ZBTB7B ZBTB7C ZEB1 ZEB2 ZFP42 ZIC4 ZIC5 ZNF136 ZNF24 ZNF274 ZNF354C ZNF382 ZNF384 ZNF449 ZNF460 ZNF467 ZNF519 ZNF528 ZNF675 ZNF682 ZNF692 ZNF711 ZSCAN29

Column: elife-79925-supp5.xlsx-supplementary_file_5b-Unnamed_4
Caption: E15.5 mouse Col2a1+ and Col10a1+ chondrocytes and published ChIP-seq data for several cell types (**Supplementary file 5a-e**)  Overlapping ChIP-seq datasets with DA peaksets.(a) Overlapping ChIP-seq datasets with DA peaksets. Accessions listed in this sheet for RELA and RUNX2 correspond to those accessions listed in Supplementary file 5b- e. (b) Overlaps of RELA ChIP-seq datasets with BMP-biased peak sets. Column A: Whether or not the indicated region (Columns B-D) contained a FIMO-predicted motif hit for RELA. ‘Num_hits’: the number of ChIP-seq peaks (pooled across individual datasets) which overlapped the given region. ‘Hits':’ the individual overlapping ChIP-seq peaks, separated by ‘@’. ‘sources’ and ‘ID’ refers to the individual datasets corresponding to each ChIP-seq peak separated by ‘@’ in ‘Hits’ column. (c) Overlaps of RELA ChIP-seq datasets with TGF-biased peak sets. (d) Overlaps of RUNX2 ChIP-seq datasets with BMP-biased peak sets. (e) Overlaps of RUNX2 ChIP-seq datasets with TGF-biased peak sets
Genes (550): A2M ABCA10 ACAN ACAP2 ACAT2 ACER3 ACOT8 ACSF2 ADAMTSL1 ADGRV1 AEN AFDN AFF1 AKAP6 AKIRIN1 AKIRIN2 AKNA AKT1S1 ALDH2 ALKBH6 AMOTL1 AMZ2 ANKMY2 ANKRD28 ANP32B ANXA2 AOC2 AOC3 AP1AR AP3M1 APCDD1 APH1B ARFGEF2 ARHGAP17 ARHGAP42 ARHGEF9 ARLN ARSA ASB1 ASB13 ASTN2 ATF3 ATIC ATOSA ATP1B1 ATP6V1A ATP6V1C2 ATP6V1F B3GAT3 BABAM1 BAG5 BAIAP3 BCL2 BCL2L11 BEST1 BFAR BIN1 BMP2K BMP8B BNIP2 BORCS5 BRF2 BZW2 C17orf58 C1orf74 C5AR2 C6orf120 CACNA1H CAMK2D CANT1 CAPZA1 CBY1 CCDC148 CCDC34 CCDC86 CD109 CD80 CDADC1 CDKN1A CEP350 CFAP210 CHDH CHFR CHM CHPF CHRDL2 CLCN3 CLCN4 CLEC3B CLTB CMPK1 CNOT1 COBLL1 COL10A1 COL2A1 COL9A3 COMTD1 COX4I1 CPNE2 CPNE5 CPSF6 CROT CSNK1A1 CSNK1D CTTNBP2NL CXCL14 CYC1 CYP4X1 CYSLTR1 CYTL1 DBF4 DBNL DCAKD DDA1 DDB1 DDR1 DERL1 DGKE DGLUCY DHRS3 DHRS4L2 DKK1 DLD DLX5 DLX6 DMP1 DNAH11 DNTTIP1 DPF3 DSC2 DSC3 DUSP1 DUSP7 DYSF ECHDC1 ECHDC3 EDEM3 EIF2AK3 EIF4EBP2 ELAVL1 EN1 ENAH ENPP2 EPHX1 EPM2AIP1 EPPK1 ERCC2 ERRFI1 ESPNL ESRRA ETFA EXOSC5 FAF2 FAM110A FAM117A FAM177A1 FAM234A FAM91A1 FAXDC2 FBXL4 FBXW9 FDFT1 FGD3 FGD4 FHL1 FLNB FOLR1 FOSL2 FOXF2 FRMD7 FRMPD3 FTH1 FTL FXN FXYD3 FYN FZD5 GAB2 GATB GDF15 GFM1 GFM2 GFPT2 GIPC1 GLRX3 GLT1D1 GLYR1 GOLM1 GOT2 GPC1 GPC6 GPR153 GPRC5B GPX1 GSDMC GSE1 GSTK1 GSTM3 GZF1 HAND2 HAPLN2 HEATR5A HFE HHIP HIF1AN HIPK1 HIPK2 HIVEP1 HLX HMGXB3 HMOX2 HOMER2 HOXB5 HOXB6 HSPA1A HSPA8 ID1 ID3 IGF1R IGFBP2 IGSF10 IL17B INIP INPP5A INTS6 IQSEC1 ITGA6 ITGB3 ITPR2 JAKMIP3 KATNAL1 KCNH2 KDM5A KDM7A KIAA0513 KIF2A KITLG KLHL5 KPNA3 KRAS LAPTM5 LCNL1 LDOC1 LMOD1 LONRF1 LPIN1 LRP1B LRP4 LRRC59 LRRFIP2 LTK LXN LY6K MAFA MAGED1 MAOA MAP4K3 MAP7 MAP9 MAPK4 MARS2 MAST3 MAST4 MBNL3 MCAM MDM2 MEF2D METRNL MEX3C MICALL1 MINPP1 MLEC MPHOSPH6 MREG MRPL19 MRPL28 MRPL3 MRPL44 MRPL52 MTMR10 MTMR2 MTOR MTSS1 MXI1 MYH14 MYO1E MYO6 MYO9A MYOCD MYSM1 NAA50 NACC1 NAP1L5 NAPA NCAM2 NDUFA12 NDUFA13 NDUFA8 NDUFAF5 NDUFB9 NDUFC2 NDUFS1 NECTIN4 NEDD4L NELL2 NHLRC2 NID1 NIM1K NIPSNAP3A NLRP2 NME4 NNT NOG NOL10 NOLC1 NPB NR3C1 NR5A2 NRDE2 NUP50 OCA2 OGFOD1 OLA1 ONECUT2 OPLAH OSBPL9 OXCT2 OXSR1 P3H2 PAM PANK3 PAPPA PAPSS1 PAPSS2 PCOLCE2 PDE7B PDPN PDS5A PDZD2 PEG10 PEX11G PFDN1 PGLS PIK3IP1 PIM3 PINX1 PIP4K2A PIP4K2C PIP5KL1 PITHD1 PLEKHG6 PLPP6 PLXNB1 PNMA3 PNPO POMK PPM1H PPP3CA PREB PRELID1 PRELP PRKAR2B PRKX PRODH PRPS1 PRSS12 PRSS16 PRSS35 PSD4 PSMA3 PSMC1 PSMD1 PSME4 PSTPIP2 PTCH1 PTGER3 PTK2 PTPN1 PTPN3 PTS QPRT QRICH2 RAB10 RAB11FIP4 RAB14 RAE1 RAMP1 RASAL2 RASGEF1A RASGRF2 RBM15 RBM47 RBPMS RCC1 RCN1 RELT RHBDL2 RHOBTB3 RHOC RHOD RNF185 RNF217 RNGTT ROBO2 ROCK1 RPL29 RPL37A RPP25L RPRD1B RRAD RRAS2 RRP15 RSPH1 RTL1 RUMY2 RUNX3 S100Z SALL1 SAMHD1 SAT1 SDC4 SEC14L2 SEC24A SELENOW SEMA3E SENP2 SERINC5 SERPINA1 SERPINB1 SEZ6L2 SGSM2 SH3BGRL2 SH3BP4 SIL1 SLC15A1 SLC16A3 SLC17A9 SLC19A1 SLC25A24 SLC29A4 SLC2A12 SLC35F6 SLC38A1 SLC38A4 SLC38A9 SLC43A2 SLC6A12 SLC7A8 SMAD1 SMAD4 SMAD6 SMAD7 SMIM5 SMPD3 SNAPC3 SNX19 SOCS2 SOX18 SPAG16 SPARCL1 SPHK1 SPINK5 SPINK9 SPINT1 SPON2 SPP1 SSBP1 SSR3 ST3GAL1 STAT1 STIM1 STON2 STOX2 STRAP STRN3 STS SYT12 TAB2 TAS2R3 TBC1D7 TC2N TEKTIP1 TEX14 TFRC TGFA THBD THOC2 TIFA TMBIM6 TMEM106A TMEM131 TMEM53 TMEM86A TMX2 TNFAIP8 TNIP2 TNKS TNKS2 TOB1 TOM1L2 TOMM22 TOP1 TOX4 TRIM47 TRMT61A TSC22D3 TSEN15 TSPAN31 TSR1 TUBB TUBB4B TUT1 TYRO3 UAP1 UBE2E1 UBE2M UBE2QL1 UBE2V2 UBN1 ULBP1 ULBP3 USP2 USP31 USP6NL USP9X UTRN UXS1 VAC14 VAV3 VMA21 VPS13B VSTM2L WBP2 WDFY2 WFIKKN2 WSB2 YWHAE YWHAG YWHAQ YWHAZ ZBTB1 ZC3H12C ZDBF2 ZDHHC14 ZDHHC3 ZDHHC7 ZNF195 ZNF385B ZNF703 ZXDA

Column: elife-79925-supp5.xlsx-supplementary_file_5c-Unnamed_4
Genes (685): AACS ABI3 ABTB1 ABTB2 ACBD6 ACOX3 ACVR1 ADAM12 ADAMTS14 ADARB1 ADGRB2 ADGRG1 ADRB2 AEBP1 AGAP3 AGMO AGPAT3 AHDC1 AKAP17A ALKBH2 ALKBH5 ALS2CL ANKDD1A ANKH ANKRD13D ANKS3 ANO1 ANP32E ANXA6 APBA3 APLP2 AQP1 ARAP1 ARAP2 ARHGAP22 ARHGAP29 ARHGEF40 ARID4A ARMCX1 ASAP2 ASPHD2 ATG16L2 ATG9B ATN1 ATP10A ATP2B4 ATP6V0A4 B4GALNT3 BACH2 BAG2 BARX2 BASP1 BAZ2A BET1 BHLHE40 BMPR1B BNC2 BUB1B C1QTNF5 C1orf115 C2CD2 C2orf68 C2orf92 CA11 CACNA1G CACNB1 CACNB3 CALHM5 CAMK1D CAMTA2 CAND2 CAPN2 CASKIN1 CASP3 CBX5 CCDC102A CCDC106 CCDC110 CCDC28B CCDC57 CCDC77 CCDC85C CCDC88C CCDC9 CCDC93 CCNJL CCNY CD300A CD81 CD82 CD9 CDC50B CDH11 CDH13 CDO1 CDYL CELSR2 CENATAC CENPF CEP135 CEP55 CEP57 CERCAM CHI3L2 CHRAC1 CHRNA10 CHST1 CHST6 CIC CILP2 CIT CITED4 CIZ1 CKAP2L CKS1B CLDN15 CMKLR1 CMTM3 CNIH1 CNN3 CNOT12 COL15A1 COL16A1 COL25A1 COL3A1 COL4A1 COL5A1 COL5A2 COL6A1 COL6A3 COL8A1 COL8A2 COMP COXFA4L2 CREB3L1 CRISPLD2 CSGALNACT2 CSRP1 CTPS2 CWC15 CXXC4 CYB5R2 CYRIA CYS1 DBI DBN1 DCAF15 DCUN1D3 DDX11 DEDD DEF6 DEK DGKD DGKI DIP2C DIRAS1 DKK3 DLG3 DLG5 DLK1 DLST DNM1 DNM3 DOCK9 DPYSL2 DSCAML1 DSG3 DUSP4 DUSP9 DUT DYNC2I2 DYRK2 DZIP1L ECM2 EFEMP2 EFNA5 EGR1 ELF2 ELK3 EMC9 EMILIN3 EML6 EMP3 ENDOD1 ENO3 ENPP1 EPHB4 ERCC3 ERCC6L ERG ERMARD ETV5 EVA1A EZH2 F2RL1 F7 FABP3 FAM111B FAM114A1 FAM168A FAM171A2 FAM3A FAM76B FAT1 FBLN5 FBLN7 FEZ1 FGD6 FGF1 FGF2 FHIP2B FHL2 FIBIN FLII FLOT2 FMOD FOXC2 FOXJ2 FOXO6 FOXP1 FOXP4 FOXS1 FRS3 FSCN1 FSTL1 FXYD6 FYTTD1 FZD10 FZD6 FZD7 FZD8 G0S2 GABARAPL2 GALNT18 GALT GARRE1 GDF7 GINS1 GLI2 GLI3 GLIPR2 GLP2R GLT8D1 GMPR GNG12 GNG7 GOLGA1 GOLGA2 GPR39 GPR68 GTPBP3 GXYLT2 HAUS7 HBEGF HDAC7 HECTD2 HGSNAT HLA-E HLF HMCN1 HMGB2 HMX1 HNRNPLL HRH1 HS3ST1 HSPA12A HTRA1 IER5 IFI16 IFITM10 IGF1 IGFBP7 IGIP IGSF3 IKZF4 IL10 IL17RC IL21R IL2RG IL4R ILKAP ING1 ING5 INPP5B INSC IRAK2 IRF2BPL IRF3 ITGA1 ITGAE ITGB5 ITGB6 ITM2C ITPRIP ITSN2 IVNS1ABP JMJD1C JUN KALRN KAT5 KBTBD8 KCNN3 KCNQ5 KCTD17 KCTD4 KDSR KIAA0930 KIAA1549 KIF1A KIF2C KLF10 KLF12 KLF4 KLF7 KLHL22 KLHL29 LAMB3 LAPTM4A LDLRAD4 LDLRAP1 LEMD2 LETM2 LGR6 LHFPL2 LIF LIMA1 LIMK1 LMBRD1 LMCD1 LOXL1 LOXL2 LPAR4 LRCH1 LRCH4 LRIG1 LRP11 LRP5 LRRC17 LTB4R LTBP2 LURAP1L LYG1 LYRM1 MAEL MAFF MAP4K2 MAPK7 MAPK8IP1 MATN2 MBNL2 MBP MCMBP MCRIP1 MECOM MED14 MEDAG MEGF10 MELK MET METTL4 MEX3A MFAP4 MGP MICAL2 MIDEAS MIER1 MINK1 MLLT11 MMP15 MMP3 MNMIP1 MPZL2 MRAP2 MRI1 MSANTD2 MST1 MTA1 MTMR7 MVB12B MXD3 MYBL1 MYOF NAB2 NAP1L1 NCALD NCAPD2 NCAPG2 NDRG3 NEDD9 NFATC1 NFATC2 NFE2L2 NFIC NFIX NGF NHERF1 NIN NLRP1 NMI NOA1 NOX4 NPEPL1 NPFF NRP2 NSD2 NSD3 NSMAF NSMCE1 NUAK1 NUP54 NUP85 ORAI2 OSMR P2RX1 P4HA2 P4HA3 P4HTM PAK3 PALLD PARP3 PCDH10 PCDHGB6 PCOLCE PDE11A PDGFC PDGFRB PDLIM7 PDZRN3 PER2 PFKP PGAM1 PGM2L1 PHF19 PHF21A PHYHIP PIH1D1 PITRM1 PIWIL2 PKNOX2 PLA2G3 PLA2G6 PLAT PLCB3 PLCG2 PLEKHA1 PLEKHA6 PLEKHG3 PLEKHH3 PLEKHO1 PLEKHO2 PLP1 PLPP1 PLS3 PLXDC2 PNMA8A PNMA8B PODNL1 PODXL POLDIP3 POLR2H POLR2J3 POU3F3 PPFIA3 PPFIBP2 PPOX PPP1R35 PPP1R9B PPP2R3A PPP5C PRAF2 PRCD PRG4 PRIMPOL PROB1 PROSER2 PRSS23 PRSS53 PSRC1 PTGFRN PTGIS PTGR3 PTPN9 PTPRE PTTG1 PXDN PXN PXYLP1 QPCT RAB23 RAI1 RAI14 RALGDS RAPGEF3 RASA3 RASSF1 RASSF4 RBFOX2 RBM17 RBMS1 RBMS2 RCSD1 RDH10 RDH5 RFX8 RGS16 RHBDF1 RHOB RIMKLB RIN2 RIPK2 RNF166 RNF168 RNF19B RNF24 ROM1 RP1 RPL10 RPL15 RPL39L RPS6KA4 RRAS RRM2 RSL24D1 RTEL1 RTKN RUBCN RUSC1 RUSF1 S100A4 S100A6 SACS SAMD10 SCARB2 SEC31B SEMA3A SEMA3C SEMA3F SEMA4D SEMA6A SERPINA5 SERPINE1 SERPINE2 SERTAD4 SETBP1 SGK1 SH3D19 SHC1 SHC4 SHISA5 SIAE SIK1 SIPA1L3 SIRAL2 SIX2 SIX4 SKIL SLC13A4 SLC20A1 SLC22A4 SLC25A23 SLC25A37 SLC37A2 SLC6A6 SLCO4A1 SMARCD2 SMC3 SMCO4 SMOC1 SMOX SMS SMURF2 SNRK SNTB1 SNUPN SOCS3 SOD3 SORCS2 SPATA13 SPATS2L SPINT2 SPRY4 SPSB4 SSPN ST6GAL2 ST6GALNAC5 ST6GALNAC6 STAT5A STAT5B STAT6 STK10 STK11IP STMN3 STRBP STX10 STXBP6 SULF2 SUSD6 SYNE3 SYNGR1 SYT11 SYT13 TACC1 TACSTD2 TAL1 TBC1D2B TCF4 TCN2 TCP11L2 TEAD3 TENM4 TESC TFE3 TFEB THBS2 TLR2 TLR5 TM4SF1 TMEM106C TMEM131L TMEM14C TMEM268 TMEM39B TMEM45A TMEM47 TMEM54 TMSB4X TMUB1 TNFRSF10D TNFRSF11B TNFRSF25 TNS1 TNS3 TOP2A TP53I13 TPGS1 TPI1 TRA2A TRAF1 TRAF5 TRAM1L1 TRIB2 TRIM46 TRIM56 TRNP1 TSC22D1 TSPAN2 TSPAN9 TTC39C U2AF1L4 UBAC1 UBQLN4 UCK2 UCN2 UNC5CL USP20 VDAC3 WBP1L WDR27 WDR54 WDR91 WNT9A WWC3 YJEFN3 YJU2B ZBED5 ZC3H12A ZCCHC24 ZDHHC6 ZNF114 ZNF22 ZNF335 ZNF354B ZNF362 ZNF365 ZNF385A ZNF395 ZNF438 ZNF443 ZNF496 ZNF585B ZNF639 ZNF709 ZNF827 ZNF92 ZSWIM8

Column: elife-79925-supp5.xlsx-supplementary_file_5d-Unnamed_4
Genes (864): AADAT ABHD3 ABHD6 ABRACL ACAN ACAT2 ACER3 ACO2 ACOT8 ACSF2 ACTA2 ACTG2 ACTMAP ACTR2 ACVR2B ADAM28 ADAMTSL1 ADGRB3 ADGRD1 ADH1B ADI1 ADPGK AEN AFAP1L1 AFDN AFF1 AFF3 AFG3L2 AGT AHCYL1 AIMP2 AKAP6 AKIRIN1 AKIRIN2 AKNA ALDH1B1 ALDH7A1 ALPK2 ALX1 AMOT AMOTL2 ANKFN1 ANKRD18B ANKRD6 ANXA2 AP1AR AP1M2 AP3M1 APH1B API5 APMAP APOBEC3C APOOL ARCN1 ARHGAP17 ARHGAP31 ARHGAP42 ARHGEF26 ARLN ARMC7 ARSD ASB1 ASB13 ASPA ATF3 ATG14 ATIC ATOH8 ATP1B1 ATP2C1 ATP6V1A ATP6V1D ATP6V1E1 ATP6V1G1 ATP6V1H AZIN1 B3GALT1 B4GALT3 B4GALT4 BAIAP3 BCAM BCAT1 BCL2 BCL2L11 BEND3 BEST1 BFAR BIN1 BIN3 BLTP3B BMP6 BMPR1A BPNT2 BRAF BRF2 C17orf58 C19orf47 C1orf74 C5AR2 C5orf22 C6orf89 CA12 CAB39L CABYR CACNA2D4 CALD1 CCDC141 CCDC34 CCDC51 CCDC85A CCNH CD109 CD163L1 CD4 CD80 CD99L2 CDADC1 CDC14A CDC42BPA CDC42BPG CDC42EP1 CDC42EP3 CDKN1C CDV3 CEBPB CENPVL3 CEP126 CEP85L CERS6 CFAP210 CFAP43 CHD1L CHID1 CHM CHPT1 CHRDL2 CHST15 CIMAP1D CITED2 CLCN3 CLCN4 CLEC3B CLIC4 CLIP4 CLPB CLTB CLTCL1 CNDP2 CNOT1 CNOT10 CNTNAP2 COBLL1 COL10A1 COL11A1 COL2A1 COL9A1 COL9A3 COLGALT1 COMTD1 COX18 COX6C COX7B CPE CPN2 CPNE2 CPNE5 CPSF6 CRYZ CSGALNACT1 CSNK2A1 CST3 CSTPP1 CTDP1 CTIF CTTNBP2NL CTXND1 CXADR CYB5B CYBA CYLD CYP11A1 CYP4X1 CYP7B1 DAAM2 DACH2 DAPK1 DAPK2 DBF4 DCAF11 DDX21 DEPTOR DERL1 DGKE DGLUCY DHFR DHRS3 DIAPH3 DIMT1 DNAI3 DNAJC15 DOLPP1 DSC2 DSC3 DTX4 DUSP1 DUSP2 DUSP7 ECH1 EEF2K EEIG2 EFCAB6 EGF EGR3 EIF2AK3 ENAH ENPP2 ENPP5 ENTPD3 EPB41L4B EPDR1 EPHA4 EPHX1 EPSTI1 ERC1 ERCC2 ERG28 ERVMER34-1 ESRRA ETF1 ETFB ETNK1 EXOSC5 F11R F2R FAF2 FAM110A FAM117A FAM168B FAM177A1 FAM234A FAM234B FAM89A FAXC FAXDC2 FBXO22 FBXO27 FBXW9 FDFT1 FDX1 FEM1A FGD4 FGF13 FGFR3 FHL1 FLNB FLVCR2 FOLR1 FOS FOSL2 FOXA2 FOXF2 FRMD7 FRMPD3 FRZB FST FTH1 FTL FXYD3 FYN FYRD1 FZD5 GAB2 GABARAPL1 GALNT5 GATA6 GATAD2A GATB GCHFR GCLM GFM2 GGACT GIPC1 GLB1L2 GLT1D1 GNPTAB GPC1 GPC3 GPC4 GPC6 GPR37 GPS1 GPSM1 GPSM2 GPX1 GRAMD2B GRB14 GRIK1 GSDMC GSK3B GSS GSTK1 GTF2E2 GTPBP4 GTPBP8 GYG1 GYG2 HACD2 HAPLN1 HAPSTR1 HAS2 HCN2 HELZ HHIP HIF1AN HIPK2 HMGB3 HMGCS1 HMOX2 HOXB5 HOXB6 HPDL HPRT1 HSD17B7 HSDL1 HSPA8 ID1 ID3 IDH1 IGF1R IGFBP2 INIP INO80C INPP4B INPP5A INTS6 INTU IQSEC1 IRS1 ITGB2 ITGB3 ITPR2 JARID2 JMJD4 JPH1 KAT2B KATNAL1 KATNB1 KCND3 KCNH2 KCNK1 KCNN4 KCTD3 KDM5A KDM7A KIAA0513 KIF16B KIF21A KLF2 KLHL13 KLHL27 KPNA1 KPNA4 KPNA6 LACTB LANCL3 LAPTM5 LARP1 LATS2 LCA5 LCLAT1 LCN2 LCTL LDOC1 LETM1 LGALS3 LGMN LIFR LIMK2 LLGL2 LMLN LMOD1 LNX1 LONRF1 LPAR1 LRP4 LRPAP1 LRRC1 LRRC59 LTK LVRN LY6K MAGED1 MALSU1 MALT1 MAP2K3 MAP2K6 MAP4K3 MAP7 MAP9 MAPK1 MAPK1IP1L MAPK4 MAST3 MBNL3 MCTP2 MDFIC MDM2 ME2 MED12L MEF2D METRNL MEX3C MFAP3L MFGE8 MGST1 MGST2 MINDY2 MINPP1 MKNK2 MLLT3 MMP17 MOB3B MPRIP MPZ MREG MRFAP1 MRPL19 MRPL37 MRPL41 MRPL44 MRPL53 MSMO1 MSRB1 MTARC1 MTFMT MTMR10 MTMR2 MTMR3 MTMR9 MTTP MUC5B MX1 MX2 MXI1 MYBPC1 MYCL MYH14 MYL3 MYLIP MYO1B MYO1E MYO1F MYO5C MYO6 MYO9A MYOM1 N4BP3 NAA35 NAA50 NABP1 NACC1 NAGPA NAP1L4 NAP1L5 NAPA NCDN NCKAP5 NDUFA11 NDUFA8 NDUFAB1 NDUFAF5 NDUFB9 NDUFV3 NEDD4 NEK9 NF2 NHLRC2 NID1 NIM1K NIPAL3 NIPSNAP3A NLRP2 NME4 NOAZFP NOG NOL10 NOL6 NOP16 NQO1 NR5A2 NRXN3 NUDT14 NUFIP2 NUP50 NXPH2 ORM2 OSBP OSBPL8 OSTF1 OXLD1 P3H2 PAG1 PAK4 PANK3 PAPLN PAPOLA PAPPA PAPSS1 PAPSS2 PARK7 PARP11 PARP15 PARVB PC PCDHGB7 PCOLCE2 PCSK9 PDCD6 PDE4DIP PDE7B PDE8B PDHX PDK3 PDK4 PDS5A PEX13 PFDN6 PGLS PHF21B PHKB PHOSPHO1 PI15 PIGG PIM3 PITHD1 PLCL1 PLEKHG6 PLIN2 PLXNA1 PMP2 PMPCA PNKD PNO1 PNPO POLE3 POLR1A POMK PON2 POTEI PPA1 PPM1L PPP1R3G PPP2CB PPP3CA PRDX6 PRELP PRMT9 PRODH PRSS12 PRTG PRUNE1 PSMB4 PSMB5 PSMD8 PSMD9 PSMG1 PSTPIP2 PTK2 PTPN1 PTPN3 PTS PUS7 PYCARD PYCR3 R3HDM1 RAB14 RAB28 RAE1 RAF1 RAMP1 RASEF RASGEF1A RBM14-RBM4 RBM47 RCAN2 RCL1 RCN1 RELT RFX3 RGCC RGPD8 RGS22 RHBDL2 RHOBTB3 RHOD RHOQ RIMOC1 RIOK3 RNF144A RNF150 RNF217 ROBO2 ROCK2 RORA RPGRIP1L RPH3AL RPL26L1 RPL29 RPN2 RPP25L RPRD1B RPS17 RRAD RRAGC RRAS2 RRP9 RSL1D1 RSPH1 RTL1 RTN4IP1 RTN4RL1 RUNX3 RXRA S100A1 S100P S100Z SALL1 SAMD15 SAMD4B SAMHD1 SAT1 SBK1 SCAP SCARA5 SCD SCNN1A SCNN1G SCUBE1 SDC3 SDC4 SDHAF3 SEC23IP SEC24A SECISBP2L SELENBP1 SELENOP SEMA4G SENP2 SERPINA1 SERPINB1 SGMS2 SH3BGRL2 SH3BP4 SHC3 SIAH2 SKAP2 SKP1 SLC12A7 SLC13A5 SLC15A1 SLC17A9 SLC19A1 SLC20A2 SLC25A1 SLC25A10 SLC25A13 SLC25A24 SLC25A33 SLC25A36 SLC29A4 SLC2A12 SLC2A9 SLC35D4 SLC35F6 SLC38A1 SLC38A4 SLC38A9 SLC39A11 SLC44A1 SLC50A1 SLC6A12 SLC7A6 SLC7A8 SLC9A9 SLC9D1 SLN SMAD4 SMAD7 SMARCAD1 SMPD3 SMURF1 SMYD2 SNAPC3 SNORC SNRNP25 SNRPC SNRPD3 SNTA1 SNX1 SNX24 SNX29 SNX7 SOCS2 SORBS2 SOX8 SPAG9 SPINK9 SPINT1 SPON2 SPOPL SPRY1 SPTBN1 SPTLC3 SREBF2 SSR3 ST3GAL5 ST3GAL6 ST8SIA4 STARD7 STBD1 STMN1 STON1 STON2 STS STUB1 STX2 SUGT1 SULT1B1 SUSD1 SYNE4 TAF9B TALDO1 TANC1 TBC1D19 TBC1D22B TBC1D4 TBC1D7 TC2N TESK2 TEX14 TFAP2E TFCP2L1 TFRC TGFA THBD THOC2 TIAM1 TIFA TIPE3 TMBIM6 TMCC3 TMED8 TMED9 TMEM123 TMEM135 TMEM141 TMEM150C TMEM164 TMEM230 TMEM245 TMEM63C TMEM86A TMPPE TMPRSS5 TMX1 TMX2 TNC TNFAIP8 TNFRSF10B TNIP2 TNPO1 TOB1 TOE1 TOM1L1 TOM1L2 TOMM70 TOP1 TP53I11 TPD52L1 TPM2 TPMT TPST1 TRIB1 TRIM14 TRIM35 TRIM8 TRPV2 TRPV4 TSC22D3 TSEN15 TSKU TSLIG1 TSPAN18 TSPAN31 TSPAN33 TSPYL1 TUBA1C TUBA8 TUBB TUT1 TYRO3 TYW3 UBE2M UBE2V2 UBL3 UBL7 UBQLN1 UBR1 UCHL3 ULBP1 ULBP3 ULK4 UNC13B UQCR10 URB1 USP2 USP22 USP31 USP32 USP45 UTP4 UTRN UXS1 VAC14 VAV3 VLDLR VMA21 VSTM2L WBP2 WDFY2 WDR26 WDR86 WFIKKN2 WIPI1 WNT10B WNT5A WSB2 WSCD2 XPO4 YIPF2 YWHAG YWHAZ ZBED1 ZBED6 ZBTB1 ZBTB16 ZBTB20 ZC3H12C ZDHHC14 ZDHHC23 ZDHHC3 ZFYVE16 ZHX3 ZNF106 ZNF195 ZNF431 ZNF460 ZNF507 ZNF703 ZNF721 ZNF813 ZRANB3 ZSCAN23 ZSCAN29
